Gene lists read by software from the paper's tables and supplementary files (Rummagene). Names were converted to human gene symbols, whatever the organism studied; row order is not kept.

Genes (19): NEU3, NEU4, ST3GAL1, ST3GAL2, ST3GAL3, ST3GAL4, ST3GAL5, ST3GAL6, ST6GAL1, ST6GAL2, ST6GALNAC1, ST6GALNAC2, ST6GALNAC5, ST6GALNAC6, ST8SIA1, ST8SIA2, ST8SIA3, ST8SIA5, ST8SIA6
Column: 42003_2024_6087_MOESM2_ESM.pdf-2-Unnamed_6

Genes (8): CD3D, CDH5, CHGB, EPCAM, LUM, MS4A1, PRSS1, RGS5
Column: 42003_2024_6087_MOESM2_ESM.pdf-2-Unnamed_12

Genes (50): AEBP1, APOD, ASPN, BGN, C1R, C1S, C3, C7, CALD1, CCDC80, CCN1, CCN2, CFD, COL10A1, COL11A1, COL1A1, COL1A2, COL3A1, COL5A2, COL6A1, COL6A2, COL6A3, CTHRC1, CTSK, CXCL14, DCN, FBLN1, FN1, IGFBP3, IGFBP5, INHBA, LGALS1, LUM, MFAP4, MGP, MMP11, MMP2, NBL1, PCOLCE, POSTN, PTGDS, RARRES2, SERPINF1, SFRP2, SFRP4, SPARC, THBS2, THY1, TIMP1, VCAN
Column: 42003_2024_6087_MOESM2_ESM.pdf-9-Fibroblasts

Genes (50): AGR2, C19orf33, CEACAM5, CEACAM6, CLDN18, CLDN4, COXFA4L3, CTSE, CYSTM1, ELF3, FXYD3, GPRC5A, GPX2, KRT18, KRT19, KRT7, KRT8, LCN2, LGALS3, LGALS4, LSR, LYZ, MAL2, MMP7, MUC1, OCIAD2, OLFM4, PDZK1IP1, PGC, PHGR1, PI3, PIGR, REG4, S100A11, S100A14, S100A6, S100P, SERPINA1, SLPI, SMIM22, SPINK1, SPINT2, TACSTD2, TFF1, TFF2, TFF3, TMC5, TSPAN1, TSPAN8, WFDC2
Column: 42003_2024_6087_MOESM2_ESM.pdf-9-Tumor

Genes (5): CMAS, GNE, NANP, NANS, SLC35A1
Column: 42003_2024_6087_MOESM2_ESM.pdf-9-Donor_Synthesis

Genes (6): ST3GAL1, ST3GAL2, ST3GAL3, ST3GAL4, ST3GAL5, ST3GAL6
Column: 42003_2024_6087_MOESM2_ESM.pdf-9-2_3_Sialylation

Genes (5): ST8SIA1, ST8SIA2, ST8SIA3, ST8SIA4, ST8SIA5
Column: 42003_2024_6087_MOESM2_ESM.pdf-9-2_8_Sialylation

Genes (6): ST6GALNAC1, ST6GALNAC2, ST6GALNAC3, ST6GALNAC4, ST6GALNAC5, ST6GALNAC6
Column: 42003_2024_6087_MOESM2_ESM.pdf-9-2_6_-_GalNAc_Sialylation

Genes (24): CMAS, GNE, NANP, NANS, SLC35A1, ST3GAL1, ST3GAL2, ST3GAL3, ST3GAL4, ST3GAL5, ST3GAL6, ST6GAL1, ST6GAL2, ST6GALNAC1, ST6GALNAC2, ST6GALNAC3, ST6GALNAC4, ST6GALNAC5, ST6GALNAC6, ST8SIA1, ST8SIA2, ST8SIA3, ST8SIA4, ST8SIA5
Column: 42003_2024_6087_MOESM2_ESM.pdf-9-Sialylation_All

Paper: PMC11003967
